Gene lists read by software from the paper's tables and supplementary files (Rummagene). Names were converted to human gene symbols, whatever the organism studied; row order is not kept.

Genes (11): DNER, NKAIN2, DAO, THPO, GAPDH, VSTM2L, ERBB4, MAPK4, BRINP2, F5, KCTD16
Column: main.nxml-Table_1-Gene_Name

Paper: PMC11402937
